Paper: PMC8016894
Source: Rummagene, which extracts columns of genes from supplementary tables. Genes are given as human symbols even where the study used another organism, and not in the table's order.

Column: 41398_2021_1313_MOESM1_ESM.docx-3-Gene
Caption: degree of specificity. The known pleiotropy between major psychiatric disorders (reproduced in Suppl. Fig. **1**)  Supplemental Material
Genes (62): ACAD10 ACADS ACTN1 ADARB2 ADH1B ADH5 ADH6 ALDH2 ANO4 AP1G1 ARHGAP27 ARL17B ATXN1L ATXN2 BANK1 C4orf17 CABP1 CADM2 CRHR1 CSMD1 DAPP1 DNAJB14 EIF2B4 EYS FUT1 FUT2 GAS2L3 GCKR HECTD4 IST1 IZUMO1 KANSL1 KLB LAMTOR3 LRRC37A MAMSTR MAPKAPK5 MAPT METAP1 MLEC NSF PHETA1 PLEKHM1 PPM1G PTPRT RASIP1 RBFOX1 RFC1 SH2B3 SIX3 SLC39A8 SNX17 SPPL2C SPPL3 STH TMEM116 TRMT10A TSPAN5 UNC119B WNT3 ZNF513 ZNF821
